Paper: PMC13787809
Source: Rummagene, which extracts columns of genes from supplementary tables. Genes are given as human symbols even where the study used another organism, and not in the table's order.

Column: ppat.1014773.s006.xlsx-Fig_5-Unnamed_0
Genes (12): IFIH1, RIGI, IRF7, TRAF3, TLR3, TICAM1, RELA, TLR7, MYD88, IRF3, MAVS, TLR8
